Source: Rummagene, which extracts columns of genes from supplementary tables. Genes are given as human symbols even where the study used another organism, and not in the table's order.

Genes (330): HACD1, TRABD, COL1A1, SLC25A4, PSAP, MDH1, NDUFA5, CCT7, SRSF2, KRT6A, VAPB, RPL36, CNMD, DMBT1, BGLAP, HBG2, TPI1, GSTP1, THOC1, CERS3, PPIF, ACTC1, RPL24, DSP, TAGLN2, HBA1, SLC25A5, MYL2, SIGMAR1, CD69, PEBP1, AIFM1, PHYH, CSTB, SLC31A1, MYH4, HBD, RPL9, RPL12, FAU, UQCRB, RPS8, DMD, TTN, MYOZ1, HNRNPU, AP2M1, NUCLEOLIN, RPL5, OTOG, FTH1, FBN2, SBNO2, RARRES1, PDIA4, FLII, VIT, MDK, P4HA1, PVALB, TMEM134, DDX5, KRT20, CDC42, UBR5, LPO, TXN, GHITM, TGM3, CLPX, TRIM69, ZNF106, QKI, MCM7, EPYC, UMOD, TUBA1B, ANP32E, SELENOP, RPS24, ZC3H13, CSRP3, COL5A1, RPN1, CST3, QRICH2, RPL18, AKAP8L, GAPDH, ILF2, LCP1, ARIH2, HIGD1A, ACTR6, AHNAK, RPS20, HMGB2, DHRS7C, DPP8, COL1A2, RPS15, IDH2, GSK3B, HNRNPK, PTK2, RPL26, RPL7, ANG, YWHAZ, ALDOA, RAI14, UBE2L3, FHL1, RPL19, PFKM, HSP90AB1, POSTN, ATP5PB, ERH, IFIT5, CBX1, RPL27, LDHA, KRT73, TMSB4X, CAPN1, COL5A2, MATN4, TPT1, RPL36A, NUCKS1, VIM, RPLP2, TNNC2, HINT1, ADD3, CAPZA2, GCNA, KRT17, ARPC2, C1QC, FKBP4, PCNA, ACTN1, RPSA, GBP5, COL6A3, MYH10, GNB4, COL6A2, EEF1A1, RPS3, CAPG, MYL4, ENO1, MPEG1, MAT2A, EPPK1, TPM2, KRT12, GABARAPL2, RPL13A, COL9A3, EEF2, ATP5MC2, ERVW-1, COL3A1, INMT, CTSL, MMP9, NDUFA9, PLEK2, LDB3, H2BC21, RPS11, RPL32, RPL37, STAG2, MUSTN1, ANAPC5, UQCR11, H2BC11, SPARC, SPINT1, MYH1, CAPNS1, MYL11, FKBP7, MPST, SRSF9, IRAK1, RPL21, EEF1B2, SSR2, FBN1, PPFIA1, LAMTOR2, PEG10, TNNI2, MYH13, S100A1, PKM, HNRNPH2, MYOM2, ZNF622, APOE, EIF1AX, MYL1, HBE1, LSM7, B2M, PTX3, CRELD2, GKN1, OLFML3, EIF2S3, ATP6V1B2, S100P, GIMAP4, TFCP2, SRL, CLTC, TKTL1, ATP6V0C, TIMM50, CTSK, DPT, MYH6, KLHL41, RAD21, ABRACL, IFNGR1, COL2A1, KRTAP10-7, PDCD5, UBE2D2, MYH3, EEF1G, IGLL1, ADH4, PAM, SMPX, P4HB, ZC3H15, KPNA2, ZNF706, CNN2, RP9, AK1, WFDC3, TNNT3, MYH2, LAMA2, PSCA, ATP2A1, RPL22L1, CPNE3, RRBP1, KRT4, SEC61G, PRX, P4HA2, ZNF619, CTPS1, OTOS, ROCK1, RPL13, H1-4, CNBP, NNMT, VCAN, TIMP1, GSTK1, MYBPC2, GCSH, TSPAN3, RPS18, MUC16, CA5B, CTSB, PIGT, HNRNPR, FCGBP, FABP3, CNOT1, COL11A1, DENND2C, ACTN2, COL9A2, FN1, GPA33, HNRNPA3, ACTA2, AASS, SQOR, RPS7, ATP5MC3, CCT3, XIRP2, RPS9, PABPC1, NEB, PRG4, MYL6, SMC1A, PGD, ACTA1, LDHB, MTREX, KRT15, MYH7, LUM, RIOK2, ACTB, LYZ, RPS16, CFL1, NDUFB10, OTUB1, GNA13, CKM, CTNNB1, RPS23, NMRAL1, TPM1, CIRBP, S100A11, PDCD6IP, MYH8, RPS12
Column: 1741-7007-7-1-S5.xls-Sheet1-Unnamed_2
Caption: The number of times that a non-redundant transcript was sampled by 4**5**  Additional file 51150 contigs that differed significantly in abundance between cDNA libraries according to 454 sequencing. The data show the normalized counts for genes that were identified as differentially expressed between any of the five libraries. Genes with significant human hits were hand-annotated using GO terminology, NCBI Entrez Gene descriptions, and Pubmed searches  Click here for file

Genes (6): FGF8, HOXA11, HOXD10, FGF10, MSX1, HOXA13
Column: 1741-7007-7-1-S7.xls-Sheet1-Unnamed_1
Caption: cell proliferation. These include growth-promoting factors such as fibroblast growth factors [11,31], substance P [**7**]  Additional file 7Lowly-expressed develeopmental genes from D14 limbs. Important developmental genes that yielded weak, but significant hybridization signals between NR14 and DL14 limbs  Click here for file

Genes (65): ADH4, CSRP3, ATP2A1, COL1A1, TTN, DHRS7C, ERVW-1, RARRES1, ACTA2, CTSK, TNNT3, POSTN, PKM, COL6A3, KLHL41, HBE1, CTSL, ATP6V1B2, TPI1, MYH4, NDUFB10, KPNA2, ALDOA, UMOD, TNNI2, KRT4, ENO1, COL11A1, APOE, PEBP1, SMPX, MYL2, TPM1, KRT17, PSAP, ATP6V0C, MYL11, MAT2A, UQCRB, IGLL1, DPT, HBA1, ACTC1, PSCA, MYOZ1, FHL1, FTH1, CNN2, MDK, MYH3, COL9A3, DMBT1, COL2A1, NDUFA5, ANP32E, HBG2, PCNA, HIGD1A, AK1, MYH7, PVALB, MYBPC2, CKM, NMRAL1, MMP9
Column: 1741-7007-7-1-S6.xls-Sheet1-Unnamed_3
Caption: limb types (Additional file 5). It was possible to assign a putative ortholog to 5**6**  Additional file 6104 genes that were represented on both platforms and found to be differentially expressed according to both microarry and 454 sequencing. The data show the normalized counts for genes identified using 454 sequencing and fold changes for genes identified using microarray analysis. Gene functions were hand-annotated using GO terminology, NCBI Entrez Gene descriptions, and Pubmed searches  Click here for file

Genes (152): WFDC3, RRM1, CCDC43, ENTPD1, HMGB2, SNORC, FEN1, HIGD1A, CTSK, CTPS1, PPAT, RNASEH2A, MACROH2A2, ELOF1, MARCO, SEPHS1, DNASE1L3, BHMT, CA5B, PDK2, PTBP1, CDC7, GCNA, ANP32E, TYROBP, MPHOSPH10, APEX1, RANBP1, PLK1, TMEM52, APOE, NEU1, MCM4, KIF11, RCC1, ITPR3, ATP6V0D1, ATP6V1B2, RUVBL1, PARP1, CDCA8, HSPB1, CTSS, POSTN, NOLC1, LOXL1, KIFC1, H2AC20, IGLL1, MMP2, EEF1E1, SMC4, ETNPPL, MAT2A, STMN1, CLU, VRK1, SLC37A2, RFC2, UAP1, UBE2I, DLGAP5, CD302, LMNB2, CCNB1, UAP1L1, RRM2, PTGDS, BTBD3, CTH, CAT, TGM5, LSM2, AURKA, FN1, TMPO, RPL31, MSX2, H1-5, CD74, CKB, MMP1, HLA-DRB5, PRIM1, RGS10, TPX2, OGN, LONP1, PLIN2, PRPF39, H3-3A, MYH7, SRSF1, NDRG1, CDC20, DUSP11, USP2, PCK1, ALOX15B, MAD2L1, CST3, CYCS, PBK, SUGP2, SERPINI1, MMP9, MIX23, CDC25A, U2AF1, UHRF2, SLBP, ASAH1, AMD1, ATF5, SPEN, FHL1, RBMX, NCBP2, MMP13, SLC11A1, TCN1, TYMS, ACTC1, TMEM176B, NUSAP1, HEBP2, RAC2, FDPS, ID3, WARS1, GRN, TARDBP, CCNA2, DAB2, MPEG1, KPNA2, PCNA, EMP3, LGMN, CBX3, CCNB3, GCLC, HSPA9, COL4A2, PSAT1, UHRF1, WNT5A, POLR2L, PCLAF, AURKB, RPA2, KRTAP9-2
Column: 1741-7007-7-1-S4.xls-Sheet1-Unnamed_2
Caption: morphologically similar DL and NR limbs at 5 dpa, 282 differences were detected at 1**4**  Additional file 4282 unique probe sets that were significantly different between NR14 and DL14. The data shows the genes that were identified as differentially expressed between NR14 and DL14 limbs. Blank cells represent insignificant results at particular time points. Gene functions were hand-annotated using GO terminology, NCBI Entrez Gene descriptions, and Pubmed searches  Click here for file

Genes (191): FHL1, CDCA8, CCNB1, ACTC1, UMOD, PLAUR, CKMT1A, MYL11, ENTPD4, PCK1, ADH5, CNPY2, MTHFD2, PVALB, ADH4, NDUFS7, KRT4, MYH2, HBD, WARS1, CIRBP, GATM, ALDOA, TSPO, NMRAL1, MCCC1, CKM, MTCH1, FAM3C, ANXA6, GNGT1, RTN4IP1, PEBP1, CTSS, COX17, IDH3A, CDH1, TTN, COL4A1, COX4I2, SERPINH1, SLC25A6, MCM6, GSTM4, ACTN3, LYPLAL1, GOT1, ENO1, ACTA2, CSRP3, NDUFB10, IGLL1, FEN1, BHMT, HBA1, CYC1, PYGM, LDHB, ALDH1A1, HBG2, TIMM13, FTH1, NUSAP1, PRDX2, KLHL40, GSTO1, ACADM, MPC2, MAPT, MYL1, MYH7, HSPB1, MYBPC2, GAMT, DMAC2L, ATP2A1, FH, CTSC, SLC35A3, COL6A1, PCNA, TNNC1, PCBD1, NID2, ALAS2, CYCS, FDPS, THRA, LRRC20, COL11A1, UQCRQ, SERPINI1, GSTM1, NDUFB8, PKIG, TNNI1, OGN, DLGAP5, UHRF2, UQCRB, NDUFB6, MCM7, PCLAF, H2AC20, MCM3, SUCLG1, ANP32E, CCNB3, FABP2, COL4A2, PDCL3, FABP7, CTSV, COL6A3, MYOZ1, VIT, TNNT1, OAT, PGM1, BLVRB, MIPEP, GRPEL1, NDUFA7, CCNG1, COL2A1, UPK3A, ANKRD1, RPA2, MYL4, TMEM38A, MYH3, ACY3, FBN1, TRIM39, MPC1, CCDC43, MRPL19, NDUFA5, IDI1, TNNI2, TNNT3, PDHB, COL9A3, TGM5, KRT7, EMP3, POSTN, NOLC1, NIPSNAP2, DHFR, MYL7, HINT2, TPM1, SNORC, PDSS1, GPM6B, HEBP2, PRKAG2, MRPS10, DHRS7C, COL8A1, MYH4, MIX23, CETN2, KLHL41, AK1, HBE1, UHRF1, PSAT1, MRPS28, DES, SMPX, SAMM50, PPIC, MAD2L1, DPT, RNASEH2A, NDUFS3, TPI1, UCHL1, PDK2, FKBP1B, NDUFA8, GPR160, PDHA1, VDAC2, PDCD4, RPIA, DLD, SPTBN1, MYL2
Column: 1741-7007-7-1-S2.xls-Sheet1-Unnamed_2
Caption: whole limbs at Day 0 (Table 1). Many of the same genes (n = **2**)  Additional file 2336 unique probe sets that were downregulated from baseline (D0). The data show all the significant genes identified as downregulated from baseline. The blank cells represent insignificant results at particular time points. Gene functions were hand-annotated using GO terminology, NCBI Entrez Gene descriptions, and Pubmed searches  Click here for file

Genes (18): SFTPD, ACY3, MYL4, PSCA, CD74, UAP1, MMP9, NEIL1, DNASE1L3, HMOX1, MRC1, EMP1, MARCO, NANS, IGLL1, UMOD, PLIN2, SERPINH1
Column: 1741-7007-7-1-S3.xls-Sheet1-Unnamed_3
Caption: in DL5 limbs, and these differences were small in terms of fold-level change (< **3**)  Additional file 333 unique probe sets that were significantly different between NR5 and DL5. The data shows the genes that were identified as differentially expressed between NR5 and DL5 limbs. Blank cells represent insignificant results at particular time points. Gene functions were hand-annotated using GO terminology, NCBI Entrez Gene descriptions, and Pubmed searches  Click here for file

Genes (166): GCNA, COL7A1, LECT2, DSC1, PLK1, PSAP, TAGLN, ETNPPL, CA5B, WNT5A, COL12A1, SFRP1, ID3, FN1, F13A1, CTSL, RARRES1, TXNIP, NNMT, RRM2, SLC37A2, CTSC, FTH1, PLK2, ACY3, TMPO, CRYBG2, CTSD, MMP9, EMILIN1, RAP2B, NEIL1, MDK, NEU1, RCC1, CTSA, VPS72, VMP1, RRM1, C1QL2, CTSK, IGLL1, OPTN, TMEM176B, IFITM3, ETF1, GADD45G, HLA-DRB5, GPX1, NDRG1, MMP2, RHOB, UCP2, CCNI, GLUL, CYBB, RGS10, PTX3, WNT5B, GLB1, GPNMB, MMP1, CDH1, G6PD, JUNB, COL3A1, UBC, B3GNT5, SDC2, PHGDH, NCAN, RAC2, TYROBP, IL1B, LYN, ENTPD1, ERVW-1, MR1, MYO1B, MAPK12, TIAM1, KRT17, TFPI2, BCL2L10, RNASET2, CKB, PTGDS, ATP6V0D1, SDCBP2, MPEG1, UAP1L1, SAT1, LITAF, MARCO, ATP6V1B2, FBLN1, MAPK6, LGALS3BP, APOE, SGK1, TUBA1A, TUBB6, UAP1, IFITM5, DUSP5, TMEM52, JAK1, BASP1, CCNB1, TGM1, SFRP2, HMOX1, ASAH1, PRKRA, MMP13, TXN, ISG15, G0S2, FLNA, TNFAIP8, FABP2, USP2, UMOD, BTBD3, TGFB1, CDC20, RBKS, ATP6V0C, CCND2, MSX2, CNN2, ZFAND5, SLC11A1, PLIN2, DUSP1, H2AC20, DMBT1, CDK4, MAT2A, SLC30A1, TREX2, HSPA8, APEX1, CALD1, CD74, CLU, LOXL1, CALM2, RHOA, KRT4, LGMN, NASP, VWA5A, LTBP1, PTGR3, ITPR3, TCN1, SULT6B1, CYP2C18, MTHFR, RAB7B, GRN, ASS1, CES1, HSPA5, TIMP1
Column: 1741-7007-7-1-S1.xls-Sheet1-Unnamed_2
Caption: At both 5 and **1**  Additional file 1371 unique probe sets upregulated from baseline (D0). The data show all the significant genes identified as upregulated from baseline. The blank cells represent insignificant results at particular time points. Gene functions were hand-annotated using gene ontology terminology, NCBI Entrez Gene descriptions, and Pubmed searches  Click here for file

Genes (57): ISG15, PTGDS, JUNB, MMP2, MMP27, DMBT1, UCP2, ATP6V1B2, PTX3, CTSL, UMOD, IGLL1, LGALS3BP, NDRG1, FTH1, HSPA8, LYN, ENTPD1, ATP6V0D1, CTSC, APOE, MAPK12, NEU1, RAB7B, LGMN, LECT2, ASAH1, MARCO, PSAP, MPEG1, TYROBP, IFITM5, HMOX1, CYBB, CLU, CTSK, CTSA, CES1, NEIL1, MMP10, MAT2A, TGFB1, MMP13, SLC11A1, MMP1, GADD45G, GPX1, LITAF, ATP6V0C, SGK1, HSPA5, GLB1, IFITM3, TFPI2, MMP9, CTSD, IL1B
Column: 1741-7007-7-1.nxml--Symbol
Caption: genes that are critical to wound healing were upregulated in both limb types (Table **6**)  Significantly changed wound-healing genesJUNBCYBBMARCOAPOESLC11A1TYROBPGADD45GLGALS3BPENTPD1IFITM5MAT2APTX3CES1DMBT1IL1BHSPA5TFPI2NDRG1HSPA8UMODFTH1LECT2UCP2LYNMAPK12MPEG1IGLL1NEIL1PTGDSCLUG1P2SGKIFITM3HMOX1GPX1MMP1MMP10MMP13MMP27MMP9MMP2TGFB1CTSKLGMNRAB7BLITAFATP6V1B2ATP6V0D1CTSLPPGBATP6V0CCTSDPSAPNEU1ASAH1CTSCGLB1

Paper: PMC2630914
